Paper: PMC12541150
Gene lists read by software from the paper's tables and supplementary files (Rummagene). Names were converted to human gene symbols, whatever the organism studied; row order is not kept.

Column: mmc1.xlsx-Figure_1a-Gene
Genes (55): AKAP9 ALMS1 ARID1A BAK1 BCL9 BCOR CDKN2A CIITA CSMD1 CSMD3 CTNNB1 DDX3X DOCK4 DST ECSIT EIF4A1 EP300 EPHA1 FANCA FAT1 FAT4 FUT1 HDAC9 HELZ2 HLA-A HLA-C ITGA10 JAK3 KIT KMT2C KMT2D LAMA2 LTF MAML2 MGA MSN MYH11 MYO18B NOTCH1 NUMA1 PCNT PDE4DIP PKHD1 PRDM1 PRDM9 RNF213 SLIT2 SLX4 STAT3 SYNE1 TET2 TP53 TRRAP ZFHX3 ZNF521

Column: mmc1.xlsx-Figure_1b-Gene
Genes (187): AKAP9 ALK ALMS1 ARID1A ARID1B ASXL1 ASXL3 ATM ATRX B2M BAP1 BCL6 BCL9 BCOR BCR BIRC2 BIRC3 BRAF CARD11 CASP8 CBL CD274 CD58 CD79A CD79B CDH1 CDKN2A CDKN2B CIITA COL1A1 CREBBP CSMD1 CSMD3 CTNNB1 DDX18 DDX21 DDX23 DDX25 DDX28 DDX31 DDX3X DDX42 DDX51 DDX52 DDX55 DDX60L DENND2B DHX30 DHX34 DHX35 DHX36 DHX38 DHX40 DHX58 DHX9 DMXL2 DNMT3A DNMT3B DOCK4 DST EIF4A1 EP300 EP400 EPHA1 EPHA3 EPHB6 ERBB3 EZH2 FANCA FAS FAT1 FAT4 FGF10 FOXO1 FOXO3 FUT1 FYN GNA13 HDAC9 HELZ2 HLA-A HLA-B HLA-C IDH2 IL6R IRF4 ITGA10 ITGB2 ITPKB JAK1 JAK2 JAK3 KDM2B KDM6A KDM6B KIT KMT2A KMT2B KMT2C KMT2D KRAS LAMA2 LAMP1 LRP1B LTF LTK MAML2 MAP2K1 MAP3K5 MEF2B MEN1 MET MFHAS1 MGA MGAM MMP2 MSN MYC MYH11 MYO18B NCOR2 NF1 NOTCH1 NOTCH2 NOTCH3 NRAS NTRK3 NUMA1 NUP98 PALB2 PCNT PDE4DIP PDGFRA PIK3CD PIM1 PKHD1 PLEKHG5 POT1 PPFIA2 PRDM1 PRDM9 PRKD1 PRKDC PTGS2 PTPN1 PTPN11 PTPN2 PTPN3 PTPRC PTPRD PTPRF PTPRK PTPRM PTPRQ PTPRR RHOA RNF213 ROBO1 RRAS RUNX1T1 SETD2 SLIT2 SLX4 SOCS1 SPI1 SRC STAT3 STAT5A STAT5B STAT6 SYNE1 TCF12 TCF3 TET1 TET2 TLR4 TNFAIP3 TNFRSF14 TP53 TRIP11 TRRAP TSC1 TUBGCP6 UGT1A1 XPO1 ZFHX3 ZNF521

Column: mmc1.xlsx-Reported_genes-Gene
Genes (207): AKAP9 ALK ALMS1 ARID1A ARID1B ASXL1 ASXL3 ATM ATR ATRX B2M BAK1 BAP1 BCL11B BCL6 BCL9 BCOR BCR BIRC2 BIRC3 BRAF CARD11 CASP8 CBL CD274 CD58 CD79A CD79B CDH1 CDH11 CDKN2A CDKN2B CFAP251 CHPF2 CIITA CMPK1 COL1A1 CREBBP CSMD1 CSMD3 CTNNB1 DDX18 DDX21 DDX23 DDX25 DDX28 DDX31 DDX3X DDX42 DDX51 DDX52 DDX55 DDX60L DENND2B DHX30 DHX34 DHX35 DHX36 DHX38 DHX40 DHX58 DHX9 DMXL2 DNMT3A DNMT3B DOCK4 DST ECSIT EIF4A1 EP300 EP400 EPHA1 EPHA3 EPHB6 ERBB3 ERG EZH2 FANCA FAS FAT1 FAT4 FGF10 FLT4 FOXO1 FOXO3 FUT1 FYN GNA13 HDAC9 HELZ2 HLA-A HLA-B HLA-C IDH2 IKBKB IL6R IRF4 ITGA10 ITGB2 ITPKB JAK1 JAK2 JAK3 KAT6B KDM2B KDM6A KDM6B KIT KMT2A KMT2B KMT2C KMT2D KRAS LAMA2 LAMP1 LRP1B LTF LTK M6PR MAML2 MAP2K1 MAP3K5 MBD1 MEF2B MEN1 MET MFHAS1 MGA MGAM MMP2 MSH3 MSN MYC MYH11 MYH9 MYO18B NCOR2 NF1 NOTCH1 NOTCH2 NOTCH3 NRAS NTRK3 NUMA1 NUP98 PALB2 PCNT PDE4DIP PDGFRA PER1 PIK3CD PIM1 PKHD1 PLEKHG5 POT1 PPFIA2 PRDM1 PRDM9 PRKD1 PRKDC PTGS2 PTPN1 PTPN11 PTPN2 PTPN3 PTPRC PTPRD PTPRF PTPRK PTPRM PTPRQ PTPRR RHOA RNF213 ROBO1 RRAS RUNX1T1 SBDS SETD2 SLIT2 SLX4 SOCS1 SPI1 SRC STAT1 STAT3 STAT5A STAT5B STAT6 SYNE1 TCF12 TCF3 TET1 TET2 THBS1 TLR4 TNFAIP3 TNFRSF14 TP53 TRIP11 TRRAP TSC1 TUBGCP6 UGT1A1 XPO1 ZFHX3 ZNF521
